Paper: PMC11731115
Source: Rummagene, which extracts columns of genes from supplementary tables. Genes are given as human symbols even where the study used another organism, and not in the table's order.

Column: medi-104-e40332.nxml-Table_2-Gene
Genes (11): ALK, APC, ARID1A, EPHA2, ERBB2, ERBB3, ERBB4, ERCC6, LRP1B, NRG1, TP53

Column: medi-104-e40332-s002.xlsx-Supplementary_Table_S1-Unnamed_1; medi-104-e40332-s002.xlsx-Supplementary_Table_S1-Unnamed_15
Genes (64): ACVR1B, ALK, APC, ARID1A, ATM, BRAF, CIC, CSF3R, CYP2C9, EPHA2, ERBB2, ERBB3, ERBB4, ERCC4, ERCC6, EZH2, EZR, FANCC, FANCF, FANCM, FAP, FGF19, FGF23, FITM2, FN1, GNAQ, HAS3, HNRNPK, IFNGR1, IGF1R, IRS2, JAK1, KMT2B, KMT2D, LRP1B, MEN1, MGA, MLH3, MRE11, MYH11, NAB2, NBN, NF1, NOTCH3, NRG1, PAK3, PALLD, PDGFRA, PIK3CA, PIK3CD, PIK3CG, PRKN, PTPRD, PTPRT, RELN, RIC1, ROS1, SDC4, SETD2, SIN3A, SOX10, SOX9, TP53, TSC2
